Paper: PMC12038036
Source: Rummagene, which extracts columns of genes from supplementary tables. Genes are given as human symbols even where the study used another organism, and not in the table's order.

Column: 41598_2025_99969_MOESM1_ESM.xlsx-List1_All_quantified_proteins-Gene_names
Genes (849): EPS8L2, TPT1, CORO1A, PSMB4, TGM2, POSTN, CTSZ, PGK1, PPIC, ANXA1, CP, CDH13, SOD2, MAN1A1, GDF15, BPIFA1, MMP2, SPINK1, CIB1, PIP, TIMP2, SOD1, CNTN6, NECTIN2, GPRC5A, EPYC, MASP2, RPTN, SERPINB12, SPINT1, HABP2, QSOX1, ENG, COL4A1, DYNLL1, CADM1, C4B, PIK3IP1, CD44, CAPG, EPHB4, FN1, CEL, RNASE1, PGLYRP1, HTRA1, MIF, LYPD2, CRISPLD2, HYOU1, ITIH4, SUSD5, COL9A3, GSN, SERPINA5, STC2, NAPSA, FSTL1, HMCN2, IL36RN, GSTP1, CFHR2, SLC44A2, TNXB, IL6ST, LRP2, CASP14, DSC1, TUBA1B, CNPY2, MYDGF, FGB, CPZ, CAPZB, FCGR3A, LAIR1, PRSS27, STC1, IST1, DPP4, TMPRSS11E, SBSN, NSFL1C, LAMB1, ADAM19, MDH1, PEBP4, CAPN1, CA1, SIRPA, LCN2, AGRN, C1S, NBL1, LGALS3, LMNB1, HSPG2, PLS3, CD99, DBI, SHBG, ARHGDIB, LAMC1, APOM, PTK7, PYGL, TXN, PRKCSH, LTBP1, PRR4, FREM2, LGALS1, ENDOU, LASP1, ISLR, AFM, COL2A1, MAN2A1, HSPA5, PRDX1, ACTN4, PGC, INHBA, PSG8, DPP3, INAFM2, GLOD4, PAM, UGP2, FBLN5, EEF1G, FAM3D, PIGR, CLIC3, CAP1, OGN, EFEMP1, PRCP, CSPG5, ARPC2, IGFBP4, NID2, C5, CAMP, PSG9, AMBP, HBD, TWSG1, PPIA, GAS6, SHISA5, DLK1, THY1, COL15A1, PROM1, COL5A2, MCAM, ADAM9, PRND, ADAMTS1, RRBP1, FGG, CDH2, COL6A1, S100A6, PLD3, AXL, PROS1, PPIB, FCGR3B, F13B, PDIA4, CLCA4, ADGRF5, GLUL, GLG1, FUCA1, CD81, PGAM1, IL1RN, SIL1, ITIH2, S100A12, YWHAB, ANXA5, ALPL, GRN, PTGDS, SERPINB6, EFNA1, C9, MGAT1, CREG1, CALML3, C4A, FBLN2, C2, FETUB, SERPINA4, BCAM, VCAN, ZNF648, ESAM, DMBT1, CNN3, ACTB, COL1A2, GASK1B, HEXB, FABP3, CRISP3, LIPF, SPINT2, NPEPPS, MCFD2, PVR, CRNN, HNRNPD, SFRP1, ITIH1, GC, ERO1A, ITIH3, HBB, NEGR1, CRTAC1, SERPINA3, EVPL, ARMH4, CD300LG, TALDO1, OAF, CRABP2, P4HB, PSG6, CSTA, IL18BP, TSPAN1, CFB, S100A2, CHI3L2, SPRR1A, PRDX6, BASP1, PSG7, CLU, SERPINB3, CFL1, WDR1, SH3BGRL, NWD2, FMOD, COL3A1, S100A16, APOA2, RTN4RL2, CPB2, C8A, CDH5, F11R, ENDOD1, PRH1, PRG2, ROR1, PI16, ENO1, PIANP, SLC3A2, SERPINF1, LAMP1, PTMA, NDNF, S100A14, SCUBE2, APOA1, PXDN, EFNB1, TGOLN2, UBE2L3, GAA, LAIR2, DSTN, LSP1, C3, CTSD, ISG15, VPS37B, SERPIND1, CFI, LMNA, CRP, FUCA2, FAM3C, SEMA7A, PSME1, SPTAN1, COL5A3, CPN1, PRDX5, SLC34A2, AGT, PI15, GGCT, SCG2, BSG, CTSS, AHSG, CRELD1, CPM, NUCB1, AHNAK, KRT18, FSCN1, CSF1, LPO, RCN1, COL11A2, COMP, SERPINC1, FRZB, QPCT, MUC16, TXNDC17, TBCA, EMILIN2, SERPINA7, GANAB, MUC7, MMP8, CHGA, CDC42, KITLG, CD9, A2M, VCAM1, CNDP1, HOPX, HSP90B1, EEF2, PAPPA, GGH, HEBP2, FGA, HBG2, LOX, CLMP, IGFBP1, YWHAQ, F2, GALNT2, SPRR1B, SDCBP, CILP2, MSLN, BID, GAPDH, SERPINB13, FLT1, GSTO1, TPM2, DSG2, ITIH5, SERPINB2, MUC5AC, ADAM12, ISM2, DDAH2, CSPG4, JARID2, CAPNS1, C1RL, COLEC12, LUM, NAGLU, KLK11, HPX, PLXDC2, PLG, MPO, H1-5, S100A8, PRB3, MYH9, CPQ, STOM, ERP44, CSF1R, PI3, SERPINB1, HSP90AA1, COL12A1, CAPN2, TPI1, PNP, IQGAP1, SERPINB7, ENPP2, APOE, ALDOA, GPNMB, PGLS, PSG11, APOC1, BTD, MINPP1, MERTK, VNN1, DPT, CDH6, CST3, MMP11, CD36, LAMP2, BNC2, DAG1, THBS1, LAMA3, FOLR1, CUBN, BPIFB4, FCN2, CTSL, MIA3, LCN15, BCAN, VTN, CROCC, MRC1, GOLM1, LYNX1, NCAM1, YWHAG, COTL1, GALNT6, COL5A1, TCN1, SPRR2A, PGM1, CALU, TXNDC5, APOA4, GDI1, GPI, CHI3L1, OTUB1, PSMA6, PRSS23, CPPED1, NID1, S100A4, APOD, MATN2, PARK7, TPM1, DSG3, ENPEP, SLC44A4, VWF, PON1, APOL1, BLVRB, OSMR, ORM1, C16orf89, SCGB3A2, B4GAT1, F12, SFTPB, PLOD1, BPIFB2, PODXL, ANGPTL2, ZG16B, LTA4H, B4GALT1, IVL, NUCB2, GDI2, MSN, CCN2, MMP10, LY6D, MYL6, SFTPD, PEBP1, F5, COL11A1, LTBP4, GPLD1, IGFBP6, SELL, SMPDL3B, CTSH, MARCKS, SPON1, PRSS8, ACTN1, RAD23B, CALML5, LSAMP, NCCRP1, TAGLN2, PSG2, CTSC, TPP1, C8B, BLMH, PDIA6, DSP, IL33R, COCH, MMRN2, COL7A1, LTBP2, SUSD2, MSMB, CADM4, LGALS3BP, BPGM, H4C1, COL18A1, CFD, SERPINA10, H1-4, TMSB4X, CFHR1, PCOLCE, MMP7, SDC4, CD27, CHMP2A, VWA1, VSIG4, CD55, MFAP5, PCMT1, CDH1, VMO1, PSG3, AZGP1, C6, C8G, BROX, COL4A2, DKK3, MMP19, LACRT, IGFALS, CD59, TTR, TSG101, HLA-DRA, FLNB, APOB, C7, PTPRJ, FCGBP, YWHAH, S100A10, DDR1, FLNA, FSTL3, SCGB1D2, CST6, LNPEP, SH3BGRL3, COL6A3, GM2A, UBA1, PSG4, LYZ, ADAMTSL4, FGFR1, LYPD3, DCN, LMAN2, SOD3, CLSTN1, GALNT7, TPM3, ALDH1A1, MUC5B, ADAMTS2, KLK13, VCP, GLRX, VASN, PODXL2, CD14, ANTXR1, PAEP, ANG, CYSTM1, PLEC, RNASET2, EGF, REN, FBLN1, SCGB3A1, PLAUR, AGR2, PTPRS, PSAP, CD248, CAST, ALCAM, DMP1, GUCA2A, C6orf58, ABRACL, PSG1, F10, PSME2, KLKB1, KHSRP, TPPP3, ROBO4, SMIM22, ANXA3, DCD, SERPINA1, HEXA, CST2, C4BPA, ECM1, C1R, CUTA, CKB, GLO1, NUTF2, WFDC2, PGD, CFH, PROZ, NEO1, TIMP1, EFHD2, NCAN, GPRC5B, PGLYRP2, HSPB1, S100A9, CTHRC1, TAC3, FBN1, AFP, SCEL, SPARC, PSMB6, NGFR, CAT, ANP32A, C1QA, ATP6AP1, SIAE, OMD, DDAH1, AGER, RBP4, ORM2, IGFBP5, KRT1, PPBP, PSG5, CDA, CHRDL1, GPX3, PFN1, CD93, CHMP1B, LEAP2, ASAH1, TPM4, SECTM1, DSC2, CD109, COL6A2, CTBS, TGFBR3, IGFBP2, LCN1, GNAS, CANT1, HDGF, A1BG, SFN, CSTB, LDHB, PRL, TF, THBS4, TFPI, CDSN, RNASE4, PDCD6IP, PLIN3, NRP2, NAMPT, LBP, ARHGDIA, RARRES2, PEA15, RNH1, SPP1, COL1A1, DPP7, SPARCL1, NOTUM, YIPF3, SDF4, S100P, OSCAR, MYH14, ADIPOQ, LALBA, ATRN, BPIFB1, GPC1, TGM3, CNDP2, LCAT, VCL, SPINK5, TAGLN, GOT1, HRG, DSC3, SCGB1A1, IL1R2, LDLR, DSG1, ANPEP, MB, UBE2N, SPRR3, IL1RAP, MMP9, CD163, LYVE1, CAPS, CLEC3B, C19orf33, SERPING1, PLTP, PEPD, NPC2, CLTB, KLK1, IGFBP7, BMP1, VIM, NPM1, PKM, CALR, IGFBP3, ACP3, ICAM1, SDC1, GNS, HPRT1, MXRA8, FABP5, SERPINE1, IGF2, ICAM2, CDH11, EPHA7, B2M, SLPI, SERPINA6, CA2, EFEMP2, MMRN1, CRYAB, DNASE1, SELENBP1, SERPINF2, MUC1, NENF, CD177, BST1, PDIA3, GNPTG, B3GNT7, CPE, YWHAZ, LDHA, S100A11, PYCARD, ALDOC, MGAM, PSMA3, UMOD, SERPINB5, PSAPL1, LRG1, ABI3BP, TFF3, ABHD14B, ITM2B, RETN, CPN2, PZP, CGA, HMGB2, LCP1, YWHAE, HSP90AB1, CAPZA1, GPC4, AKR1A1, FBN2, ERAP1, F3, LGALS7, KNG1, PSMA5, OLFM4, EBI3, EZR, APP, F9, TGFBI, LSR, PRDX2, PAPPA2, SELENOP, SULF2, PPL, CLIC1, LTF, TLR2, HMCN1, TKT, CCL14, SPON2, PROCR, HSPA8, A2ML1, SERPINB4, SERPINE2, CLN5, CTSB, PENK, TNC, CHGB, APOH, AOC1, PRNP

Column: 41598_2025_99969_MOESM1_ESM.xlsx-List2_Significantly_changed-Gene_names
Genes (347): NAMPT, SDF4, C1R, MYL6, RPTN, VASN, FOLR1, APP, SOD2, PDIA6, PCOLCE, CDC42, CD27, NCAM1, TGM2, NPM1, CFD, ANP32A, SERPINB1, NWD2, CRISPLD2, MCAM, PGK1, LMAN2, VCL, CSPG5, PSME2, BASP1, PYCARD, CORO1A, VCP, CAPG, C9, H1-4, CNDP1, CHI3L2, SDC4, ARHGDIA, TPM3, ANGPTL2, CD177, CTSD, ADAM19, ITIH4, PGM1, OTUB1, YWHAQ, OLFM4, ERAP1, ADAM12, CAPZB, DAG1, ECM1, COL18A1, ABI3BP, UBE2L3, PCMT1, CTSC, COL1A2, COL6A2, FLNB, PRKCSH, RETN, PLOD1, DKK3, PGAM1, SPINK5, FGFR1, COL4A1, HSP90AB1, F2, EPHB4, CLIC1, PLAUR, S100A11, TXNDC17, HSP90AA1, BMP1, NAPSA, LDHA, LSR, UBE2N, AKR1A1, NEGR1, SPARCL1, TBCA, CPQ, PSG11, RARRES2, HEBP2, MAN1A1, APOD, YWHAB, IGFBP5, IL1RAP, CALR, IL33R, RNH1, COL1A1, ABRACL, MXRA8, CSPG4, OGN, TALDO1, HSPG2, FLNA, FBLN1, PRDX5, NID1, CTSB, PROS1, H1-5, PSG5, MPO, AHNAK, FCGR3B, TXN, TIMP1, SH3BGRL, TPM4, BID, ENDOD1, H4C1, VIM, EEF1G, PDIA4, YIPF3, PTGDS, PSME1, APOA4, ITIH1, AZGP1, GNAS, LCN2, PLXDC2, S100A8, RRBP1, ATRN, ANXA5, HPRT1, PSG6, GASK1B, LMNB1, GLOD4, CD99, ENG, AMBP, TAGLN2, CD55, COL6A1, CAT, GPI, C5, COL3A1, ENPP2, PKM, CAP1, EFHD2, LTA4H, UGP2, PDIA3, DSC3, CPM, TKT, CLMP, FBN1, LSP1, S100A9, TGFBR3, KRT18, PRND, PSMB4, ITM2B, CDH1, DPP3, CD248, TLR2, ANXA3, MSN, SPINT1, SPON2, CHGB, SCGB1A1, COL5A1, CTBS, LDHB, CDH6, MMP9, S100A6, PIANP, TGOLN2, PENK, CAPZA1, KNG1, ALPL, TMSB4X, WDR1, PSMB6, S100A4, COL11A2, AXL, PYGL, CADM4, NSFL1C, SERPINB6, TIMP2, LMNA, SPP1, NPC2, PSMA6, CHMP2A, CAPN1, COL4A2, ARMH4, ICAM2, YWHAH, COL2A1, PI15, LTBP4, GPRC5B, CDA, HMGB2, ACTN4, TPI1, CLEC3B, IGFBP2, NENF, MARCKS, PFN1, HNRNPD, BST1, PLG, MDH1, HSPA8, CHGA, PARK7, CAPNS1, HLA-DRA, COL12A1, LTBP1, CST3, CTSS, C1S, TUBA1B, EEF2, CPPED1, HSPA5, ACTB, EFNB1, LGALS3BP, CFL1, MMP8, PXDN, YWHAE, EFNA1, YWHAZ, DNASE1, ITIH2, NGFR, PI3, ARHGDIB, GAPDH, BSG, PPIB, LYVE1, LYPD2, PLIN3, AFM, RAD23B, PSG9, SUSD2, CDH11, TWSG1, S100P, SH3BGRL3, MYH9, GSTO1, ACTN1, FCGR3A, SULF2, TSG101, ATP6AP1, IL6ST, COTL1, MMRN2, CPB2, THY1, FBN2, SERPINA3, ALDOC, SERPING1, FBLN2, PGLYRP1, SLC34A2, ENO1, CGA, CP, GDI2, LASP1, ALDOA, SPINK1, ROBO4, SPTAN1, NDNF, PRSS8, ADAMTSL4, PLD3, CLTB, GSTP1, COL5A3, EGF, LCP1, ISLR, ERO1A, PRDX1, PSMA3, IQGAP1, P4HB, PRNP, CADM1, YWHAG, B4GAT1, INAFM2, ARPC2, PNP, HDGF, S100A12, PEBP1, PPIA, CDH13, NECTIN2, PSMA5, CDH2, PGD, CAMP, COL11A1, PAPPA, CD300LG, CFHR1, AGRN, COL15A1, GLRX, GOT1, ANTXR1, ADAMTS1, FUCA1, CHI3L1
